Paper: PMC9732005 (part 2 of 2)
Gene lists read by software from the paper's tables and supplementary files (Rummagene). Names were converted to human gene symbols, whatever the organism studied; row order is not kept.

Column: 41598_2022_25524_MOESM1_ESM.xlsx-gene_symbol-From
Caption: 565 genes biologically, gene symbols were uploaded to Enrichr7. We observed various enrichments (Data **S1**)  Supplementary Information 1
Genes (537): A2M, ABRACL, ACAP3, ACLY, ACTB, ACTG1, ACTN4, ACTR2, ADD2, ADGRG1, AGRN, ALCAM, ALDOA, ALOX5AP, AMPD3, ANK2, AP2B1, AP2M1, APC2, APLP1, APLP2, APP, ARF1, ARHGAP35, ARHGDIB, ARPC2, ATCAY, ATN1, ATP1A3, ATP2B1, ATP5F1A, ATP5F1B, ATP5MC2, ATP5MC3, ATP5MG, ATP9A, B2M, B4GALNT4, BASP1, BMP8B, BSG, BTF3, BTG1, C14orf132, CADM1, CADM3, CALM1, CALM2, CALM3, CALR, CANX, CAP1, CBX5, CCL20, CCL3, CCND1, CCNI, CD14, CD164, CD24, CD52, CD63, CD81, CD82, CDH13, CDH2, CDK5R1, CDKN1A, CELF2, CELF3, CELF5, CELSR2, CFL1, CHCHD2, CHD3, CHD4, CHI3L1, CHL1, CIRBP, CKB, CLASP2, CLSTN1, CLTC, CLU, CNBP, CNN3, COL6A1, COX6C, COX7C, CPE, CRABP1, CRMP1, CSDE1, CSNK1E, CSTB, CTNNB1, CTSB, CTSD, CXCL13, CXCL8, DBI, DBN1, DCLK1, DCTN1, DCX, DDR1, DDX17, DDX5, DHCR24, DLX1, DNAJA1, DNER, DPYSL2, DPYSL3, DPYSL5, DUSP6, DYNC1H1, DYNLL2, EBF3, EEF1A1, EEF1A2, EEF1G, EEF2, EIF1, EIF3E, EIF4A2, EIF4B, EIF4G2, ELAVL3, ENC1, ENO1, ENO2, EVL, FABP7, FADS1, FADS2, FASN, FAU, FCER1G, FDFT1, FGFBP3, FLNA, FNBP1L, FOXG1, FSCN1, FTH1, FTL, FUS, FXYD6, GAP43, GAPDH, GDF15, GDI1, GNAI2, GNAO1, GNAS, GNB1, GNG2, GPC2, GPM6A, GPM6B, GPX1, GRIK3, GRINA, GRN, GSTP1, H1-0, H1-10, H3-3A, H3-3B, HDGF, HLA-A, HLA-B, HMGA1, HMGB1, HMGB2, HMGCR, HMGCS1, HMGN2, HNRNPA0, HNRNPA1, HNRNPA2B1, HNRNPA3, HNRNPC, HNRNPD, HNRNPDL, HNRNPH1, HNRNPK, HNRNPM, HNRNPU, HNRNPUL1, HSP90AA1, HSP90AB1, HSP90B1, HSPA5, HSPA8, HSPG2, IDS, IER3, IFI6, IFITM3, IGFBP2, IGFBP3, IL1B, IL1RN, ILF3, INA, INHBA, ISLR2, ITGB2, ITM2C, JPT1, JUND, KHDRBS1, KHSRP, KIDINS220, KIF1A, KIF1B, KIF21B, KIF3C, KIF5A, KIF5C, KLC1, L1CAM, LAMB1, LAPTM5, LASP1, LCP1, LDHB, LGALS1, LMO4, LRP1, LRRC4B, LSS, MACF1, MACROH2A1, MAGED1, MAP1B, MAP2, MAP4, MAP4K4, MAP6, MAPRE2, MAPT, MARCHF6, MARCKS, MARCKSL1, MATR3, MCL1, MEF2C, MLLT11, MMP14, MMP9, MORF4L1, MPRIP, MRFAP1, MSMO1, MSN, MTCL2, MTDH, MYL12A, MYL6, MYO5A, NACA, NAP1L1, NCAM1, NCAN, NDFIP1, NDRG1, NDRG4, NEFL, NEFM, NES, NEUROG2, NFKBIA, NGRN, NMNAT2, NNAT, NONO, NOP53, NPM1, NR2F1, NR2F2, NR3C1, NREP, NRG4, NRGN, NRXN2, NSG1, NSG2, NTRK2, NUCKS1, NUCLEOLIN, NUDT3, OAZ1, OGA, PABPC1, PABPC4, PAFAH1B1, PCSK1N, PDZD4, PEA15, PEBP1, PEG10, PFDN5, PFN1, PFN2, PGM2L1, PHLDA1, PIP4K2B, PJA2, PKIA, PKM, PLAUR, PLD3, PLIN2, PLXNA1, PNOC, PPIA, PPP2R1A, PPT1, PRDX1, PRDX6, PRPH, PRRC2A, PSAP, PTMA, PTMS, PTN, PTPRF, PTPRS, PTPRZ1, QKI, RAB31, RAB3C, RAB6B, RACK1, RAN, RBFOX2, RBMX, RFLNB, RGS1, RGS16, RGS2, RHOA, RIMS3, RPL10, RPL10A, RPL11, RPL12, RPL13, RPL13A, RPL14, RPL15, RPL18, RPL18A, RPL19, RPL21, RPL22, RPL23, RPL24, RPL26, RPL27, RPL27A, RPL28, RPL29, RPL3, RPL30, RPL31, RPL32, RPL34, RPL35, RPL35A, RPL36, RPL37, RPL37A, RPL38, RPL39, RPL4, RPL41, RPL5, RPL6, RPL7, RPL7A, RPL8, RPL9, RPLP0, RPLP1, RPLP2, RPS11, RPS12, RPS13, RPS14, RPS15, RPS16, RPS18, RPS19, RPS2, RPS20, RPS21, RPS24, RPS25, RPS27, RPS27A, RPS28, RPS29, RPS3, RPS3A, RPS4X, RPS5, RPS6, RPS7, RPS8, RPS9, RPSA, RTN1, RTN3, RTN4, RUFY3, S100A10, S100A4, S100A6, SARAF, SAT1, SBK1, SCD, SCRN1, SDC2, SDC3, SEPTIN11, SEPTIN2, SEPTIN3, SERBP1, SERF2, SERINC1, SERPINE2, SET, SFPQ, SH3BGRL3, SLC1A3, SLC20A1, SLC25A3, SLC25A6, SLC38A1, SMAP2, SMARCA4, SNCG, SNRPN, SOX11, SOX2, SOX4, SPAG9, SPARC, SPP1, SPTAN1, SPTBN1, SQLE, SQSTM1, SREBF2, SRGN, SRRM2, STMN1, STMN2, STMN3, STXBP1, SV2A, SYP, SYT1, SYT11, SYT13, SYT4, TAGLN2, TERF2IP, TGFBI, TIMP1, TKT, TMBIM6, TMEFF1, TMEM123, TMEM158, TMOD2, TMSB10, TMSB4X, TNC, TNRC18, TOP2A, TOP2B, TPI1, TPT1, TREM2, TRIB2, TRIM2, TRIM28, TRIM67, TRIO, TSC22D1, TTC3, TTR, TTYH1, TTYH3, TUBA1A, TUBA1B, TUBA1C, TUBB, TUBB2A, TUBB2B, TUBB3, TXNIP, TYROBP, UBA1, UBA52, UBC, UBN2, UCHL1, UQCRH, USP11, USP22, VAMP2, VAT1, VCAN, VGF, VIM, WDR82, WLS, XPR1, XRCC5, YBX1, YWHAB, YWHAE, YWHAG, YWHAH, YWHAQ, YWHAZ, ZFP36L1, ZIC1, ZMIZ1, ZMPSTE24

Column: 41598_2022_25524_MOESM1_ESM.xlsx-gene_symbol-To
Caption: 565 genes biologically, gene symbols were uploaded to Enrichr7. We observed various enrichments (Data **S1**)  Supplementary Information 1
Genes (518): A2M, ABRACL, ACLY, ACTB, ACTG1, ACTN4, ACTR2, ADD2, ADGRG1, AGRN, ALCAM, ALDOA, ALOX5AP, AMPD3, ANK2, AP2B1, AP2M1, APC2, APLP1, APLP2, APP, ARHGDIB, ARPC2, ATCAY, ATN1, ATP1A3, ATP2B1, ATP5F1A, ATP5F1B, ATP5MC2, ATP5MC3, ATP5MG, ATP9A, B2M, BASP1, BMP8B, BSG, BTF3, BTG1, C14orf132, CADM1, CADM3, CALM1, CALM2, CALM3, CALR, CANX, CAP1, CCL20, CCL3, CCND1, CCNI, CD14, CD164, CD24, CD52, CD63, CD81, CD82, CDH13, CDH2, CDK5R1, CDKN1A, CELF2, CELF3, CELF5, CELSR2, CFL1, CHCHD2, CHD3, CHD4, CHI3L1, CHL1, CIRBP, CKB, CLASP2, CLSTN1, CLTC, CNBP, CNN3, COL6A1, COX6C, CPE, CRABP1, CRMP1, CSDE1, CSTB, CTNNB1, CTSB, CTSD, CXCL13, CXCL8, DBI, DBN1, DCLK1, DCTN1, DCX, DDX17, DHCR24, DLX1, DNAJA1, DNER, DPYSL2, DPYSL3, DPYSL5, DUSP6, DYNC1H1, DYNLL2, EBF3, EEF1A1, EEF1A2, EEF1G, EEF2, EIF1, EIF3E, EIF4B, EIF4G2, ELAVL3, ENC1, ENO1, ENO2, EVL, FABP7, FADS2, FASN, FAU, FCER1G, FDFT1, FGFBP3, FLNA, FNBP1L, FOXG1, FSCN1, FTH1, FTL, FUS, FXYD6, GAP43, GAPDH, GDF15, GDI1, GNAI2, GNAO1, GNAS, GNB1, GNG2, GPC2, GPM6A, GPM6B, GPX1, GRIK3, GRINA, GRN, GSTP1, H1-0, H1-10, H3-3A, HDGF, HLA-B, HMGA1, HMGB1, HMGB2, HMGCR, HMGCS1, HMGN2, HNRNPA0, HNRNPA1, HNRNPA2B1, HNRNPC, HNRNPD, HNRNPDL, HNRNPH1, HNRNPK, HNRNPM, HNRNPU, HNRNPUL1, HSP90AA1, HSP90AB1, HSPA5, HSPA8, HSPG2, IDS, IER3, IFI6, IFITM3, IGFBP2, IGFBP3, IL1B, IL1RN, ILF3, INA, INHBA, ISLR2, ITGB2, ITM2C, JPT1, KHDRBS1, KIDINS220, KIF1A, KIF1B, KIF21B, KIF3C, KIF5A, KIF5C, KLC1, L1CAM, LAMB1, LAPTM5, LASP1, LCP1, LDHB, LGALS1, LMO4, LRP1, LSS, MACF1, MAGED1, MAP1B, MAP2, MAP4, MAP6, MAPRE2, MAPT, MARCKS, MARCKSL1, MATR3, MCL1, MEF2C, MLLT11, MMP14, MMP9, MORF4L1, MPRIP, MRFAP1, MSMO1, MSN, MT-ATP6, MT-ATP8, MT-CO1, MT-CO2, MT-CO3, MT-CYB, MT-ND1, MT-ND2, MT-ND3, MT-ND4, MT-ND4L, MT-ND5, MT-ND6, MTCL2, MTDH, MYL12A, MYL6, MYO5A, NACA, NAP1L1, NCAM1, NCAN, NDFIP1, NDRG1, NDRG4, NEFL, NEFM, NES, NEUROG2, NFKBIA, NGRN, NMNAT2, NNAT, NONO, NOP53, NPM1, NR2F1, NR3C1, NREP, NRG4, NRGN, NRXN2, NSG1, NSG2, NTRK2, NUCKS1, NUCLEOLIN, NUDT3, OAZ1, OGA, PABPC4, PAFAH1B1, PCSK1N, PDZD4, PEA15, PEBP1, PEG10, PFDN5, PFN1, PFN2, PGM2L1, PHLDA1, PIP4K2B, PJA2, PKIA, PKM, PLAUR, PLD3, PLIN2, PNOC, PPIA, PPP2R1A, PPT1, PRDX1, PRDX6, PRPH, PRRC2A, PRRC2B, PSAP, PTMS, PTN, PTPRF, PTPRS, PTPRZ1, QKI, RAB31, RAB3C, RAB6B, RACK1, RAN, RBFOX2, RBMX, RFLNB, RGS1, RGS16, RGS2, RHOA, RIMS3, RPL10, RPL10A, RPL11, RPL12, RPL13, RPL13A, RPL14, RPL15, RPL18, RPL18A, RPL19, RPL21, RPL22, RPL23, RPL24, RPL26, RPL27, RPL27A, RPL29, RPL3, RPL30, RPL31, RPL32, RPL34, RPL35, RPL35A, RPL36, RPL37, RPL37A, RPL38, RPL39, RPL4, RPL41, RPL5, RPL6, RPL7, RPL7A, RPL9, RPLP0, RPLP1, RPLP2, RPS11, RPS12, RPS13, RPS14, RPS15, RPS16, RPS18, RPS19, RPS2, RPS20, RPS21, RPS24, RPS25, RPS27, RPS27A, RPS28, RPS3, RPS3A, RPS4X, RPS5, RPS6, RPS7, RPS8, RPS9, RPSA, RTN1, RTN3, RTN4, RUFY3, S100A10, S100A4, S100A6, SARAF, SAT1, SBK1, SCD, SCRN1, SDC2, SDC3, SEPTIN11, SEPTIN3, SERBP1, SERF2, SERINC1, SERPINE2, SET, SFPQ, SH3BGRL3, SLC1A3, SLC20A1, SLC25A3, SLC25A6, SLC38A1, SMAP2, SMARCA4, SNCG, SNRPN, SOX11, SOX2, SOX4, SPAG9, SPARC, SPP1, SPTAN1, SPTBN1, SQLE, SQSTM1, SREBF2, SRGN, SRRM2, STMN2, STMN3, STXBP1, SV2A, SYP, SYT1, SYT11, SYT13, SYT4, TAGLN2, TGFBI, TIMP1, TKT, TMBIM6, TMEFF1, TMEM123, TMEM158, TMOD2, TMSB10, TMSB4X, TNC, TNRC18, TOP2A, TPI1, TPT1, TPTEP2-CSNK1E, TREM2, TRIB2, TRIM2, TRIM28, TRIM67, TRIO, TSC22D1, TTC3, TTR, TTYH1, TTYH3, TUBA1A, TUBA1B, TUBA1C, TUBB, TUBB2A, TUBB2B, TUBB3, TXNIP, TYROBP, UBA1, UBA52, UBC, UBN2, UCHL1, USP11, USP22, VAMP2, VAT1, VCAN, VGF, VIM, WDR82, WLS, XPR1, XRCC5, YBX1, YWHAB, YWHAE, YWHAG, YWHAH, YWHAQ, YWHAZ, ZFP36L1, ZIC1, ZMIZ1, ZMPSTE24

Column: 41598_2022_25524_MOESM2_ESM.xlsx-ensembl_gene-ENSG00000002834
Caption: their associated gene symbols were uploaded to Enrichr. We then observed various enrichments (Data **S2**)  Supplementary Information 2
Genes (502): ACAP3, ACLY, ACTB, ACTG1, ACTN4, ACTR2, ADD2, ADGRG1, AGRN, ALCAM, ALDOA, ANK2, ANKRD34A, ANXA5, AP2B1, AP2M1, APC2, APLP1, APLP2, APP, ARF1, ARPC2, ATCAY, ATN1, ATP1A3, ATP2A2, ATP5F1A, ATP5F1B, ATP5F1E, ATP5MG, ATP9A, B2M, B4GALNT4, BAG6, BASP1, BTG1, BUB3, BUD23, C14orf132, CADM1, CADM3, CALM1, CALM2, CALM3, CALR, CANX, CAP1, CAPRIN1, CBX5, CCL20, CCNI, CD24, CD63, CD81, CDH2, CDK5R1, CDKN1A, CELF3, CELSR2, CFL1, CHCHD2, CHD3, CHD4, CHI3L1, CIRBP, CKB, CLASP2, CLSTN1, CLTC, CLU, CNN3, CNOT7, COX4I1, COX6A1, COX6C, COXFA4, CPE, CRMP1, CSDE1, CSNK1E, CTNNB1, CTSD, CXCL10, CXCL8, DBI, DBN1, DCAF7, DCTN1, DCX, DDR1, DDX17, DDX5, DHCR24, DNAJA1, DNER, DPYSL2, DPYSL3, DPYSL5, DUSP6, DYNC1H1, DYNLL2, EBF3, EEF1A1, EEF1A2, EEF1G, EEF2, EIF1, EIF4A2, EIF4B, EIF4G2, ELAVL3, ELOB, ENC1, ENO1, ENO2, EVL, FABP5, FABP7, FADS1, FADS2, FASN, FAU, FDFT1, FGFBP3, FLNA, FNBP1L, FSCN1, FTH1, FTL, FUS, FXYD6, GAP43, GAPDH, GDI1, GFAP, GNAS, GNB1, GNG2, GPALPP1, GPC2, GPM6A, GPM6B, GSTP1, H1-0, H1-10, H3-3A, H3-3B, HAS2, HDGF, HLA-A, HLA-B, HMGA1, HMGB1, HMGCR, HMGCS1, HMGN2, HNRNPA0, HNRNPA1, HNRNPA2B1, HNRNPA3, HNRNPC, HNRNPD, HNRNPDL, HNRNPH1, HNRNPK, HNRNPU, HNRNPUL1, HSP90AA1, HSP90AB1, HSP90B1, HSPA5, HSPA8, HSPG2, ID4, IDS, IER3, IFI6, IFITM3, IGFBP2, IL1B, IL1RAPL1, IL1RN, ILF3, INA, ISLR2, ITGB2, JPT1, JUND, KHDRBS1, KHSRP, KIDINS220, KIF1A, KIF1B, KIF21B, KIF3C, KIF5A, KIF5C, KLC1, L1CAM, LAPTM5, LCP1, LDHB, LGALS1, LRP1, LRRC75A, LSS, MACROH2A1, MAGED1, MAP1B, MAP2, MAP4, MAP4K4, MAP6, MAP7D1, MAPRE2, MAPT, MARCKS, MARCKSL1, MATR3, MCL1, MGST1, MLLT11, MLLT3, MMP14, MMP9, MORF4L1, MRFAP1, MSMO1, MSN, MT2A, MTDH, MVD, MYH7B, MYL6, MYO5A, NACA, NAP1L1, NCAM1, NDFIP1, NDRG4, NEFL, NEFM, NES, NEUROG2, NGRN, NMNAT2, NNAT, NONO, NPM1, NR2F1, NR2F2, NREP, NRG4, NRXN2, NSG1, NSG2, NUCKS1, NUCLEOLIN, NUDT3, OAZ1, OGA, ONECUT3, OST4, PABPC1, PABPC4, PAFAH1B1, PBX1, PCSK1N, PDZD4, PEA15, PEBP1, PEG10, PFDN5, PFN2, PGM2L1, PGRMC1, PHLDA1, PIP4K2B, PJA2, PKIA, PKM, PLAUR, PLD3, PLIN2, PLPP2, PLPPR3, PLXNA1, PPIA, PPM1N, PPP1CB, PPP2R1A, PPT1, PRDX1, PRDX6, PRKAR1A, PRPF8, PRPH, PRRC2A, PSAP, PTMA, PTMS, PTN, PTPRS, PTPRZ1, QKI, RAB31, RAB3C, RAB6B, RACK1, RAD21, RAN, RBFOX2, RBMX, RGS16, RHOA, RIMS3, RPL10, RPL10A, RPL11, RPL12, RPL13, RPL13A, RPL14, RPL15, RPL17, RPL18, RPL18A, RPL19, RPL21, RPL22, RPL23, RPL23A, RPL24, RPL26, RPL27, RPL27A, RPL28, RPL29, RPL3, RPL30, RPL31, RPL32, RPL34, RPL35, RPL35A, RPL36, RPL36A, RPL37, RPL37A, RPL38, RPL39, RPL4, RPL41, RPL5, RPL6, RPL7, RPL7A, RPL8, RPL9, RPLP0, RPLP1, RPLP2, RPS10, RPS10-NUDT3, RPS11, RPS12, RPS13, RPS14, RPS15, RPS15A, RPS16, RPS17, RPS18, RPS19, RPS2, RPS20, RPS21, RPS23, RPS24, RPS25, RPS27, RPS27A, RPS28, RPS29, RPS3, RPS3A, RPS4X, RPS5, RPS6, RPS7, RPS8, RPS9, RPSA, RTN1, RTN3, RTN4, RUFY3, S100A4, S100A6, SARAF, SBK1, SCD, SCRN1, SDC2, SDC3, SEPTIN11, SEPTIN2, SEPTIN3, SERBP1, SERF2, SERINC1, SET, SEZ6L2, SFPQ, SH3BGRL3, SKP1, SLC25A6, SLC38A1, SMAP2, SMARCA4, SNCG, SNRNP200, SNRPN, SNX22, SOX11, SOX2, SOX4, SPARC, SPP1, SPTAN1, SPTBN1, SQLE, SQSTM1, SREBF2, SRRM2, STMN1, STMN2, STMN3, STXBP1, SV2A, SYP, SYT1, SYT11, SYT4, TAGLN2, TERF2IP, TIMP1, TLK1, TMA7, TMBIM6, TMEFF1, TMOD2, TMSB10, TMSB4X, TNFAIP2, TNRC18, TOP2A, TOP2B, TPI1, TPT1, TRIB2, TRIM2, TRIM28, TSC22D1, TTC3, TTR, TTYH1, TTYH3, TUBA1A, TUBA1B, TUBB, TUBB2A, TUBB2B, TUBB3, UBA1, UBA52, UBB, UBC, UCHL1, UQCRH, UQCRQ, USP11, USP22, VAMP2, VAT1, VAT1L, VGF, VIM, WDR82, WLS, XPR1, XRCC5, YBX1, YWHAB, YWHAE, YWHAG, YWHAQ, YWHAZ, ZBTB20, ZC3H8, ZMIZ1, ZMPSTE24

Column: 41598_2022_25524_MOESM2_ESM.xlsx-gene_symbol-From
Caption: their associated gene symbols were uploaded to Enrichr. We then observed various enrichments (Data **S2**)  Supplementary Information 2
Genes (503): ACAP3, ACLY, ACTB, ACTG1, ACTN4, ACTR2, ADD2, ADGRG1, AGRN, ALCAM, ALDOA, ANK2, ANKRD34A, ANXA5, AP2B1, AP2M1, APC2, APLP1, APLP2, APP, ARF1, ARPC2, ATCAY, ATN1, ATP1A3, ATP2A2, ATP5F1A, ATP5F1B, ATP5F1E, ATP5MG, ATP9A, B2M, B4GALNT4, BAG6, BASP1, BTG1, BUB3, BUD23, C14orf132, CADM1, CADM3, CALM1, CALM2, CALM3, CALR, CANX, CAP1, CAPRIN1, CBX5, CCL20, CCNI, CD24, CD63, CD81, CDH2, CDK5R1, CDKN1A, CELF3, CELSR2, CFL1, CHCHD2, CHD3, CHD4, CHI3L1, CIRBP, CKB, CLASP2, CLSTN1, CLTC, CLU, CNN3, CNOT7, COX4I1, COX6A1, COX6C, COXFA4, CPE, CRMP1, CSDE1, CSNK1E, CTNNB1, CTSD, CXCL10, CXCL8, DBI, DBN1, DCAF7, DCTN1, DCX, DDR1, DDX17, DDX5, DHCR24, DNAJA1, DNER, DPYSL2, DPYSL3, DPYSL5, DUSP6, DYNC1H1, DYNLL2, EBF3, EEF1A1, EEF1A2, EEF1G, EEF2, EIF1, EIF4A2, EIF4B, EIF4G2, ELAVL3, ELOB, ENC1, ENO1, ENO2, EVL, FABP5, FABP7, FADS1, FADS2, FASN, FAU, FDFT1, FGFBP3, FLNA, FNBP1L, FSCN1, FTH1, FTL, FUS, FXYD6, GAP43, GAPDH, GDI1, GFAP, GNAS, GNB1, GNG2, GPALPP1, GPC2, GPM6A, GPM6B, GSTP1, H1-0, H1-10, H3-3A, H3-3B, HAS2, HDGF, HLA-A, HLA-B, HMGA1, HMGB1, HMGCR, HMGCS1, HMGN2, HNRNPA0, HNRNPA1, HNRNPA2B1, HNRNPA3, HNRNPC, HNRNPD, HNRNPDL, HNRNPH1, HNRNPK, HNRNPU, HNRNPUL1, HSP90AA1, HSP90AB1, HSP90B1, HSPA5, HSPA8, HSPG2, ID4, IDS, IER3, IFI6, IFITM3, IGFBP2, IL1B, IL1RAPL1, IL1RN, ILF3, INA, ISLR2, ITGB2, JPT1, JUND, KHDRBS1, KHSRP, KIDINS220, KIF1A, KIF1B, KIF21B, KIF3C, KIF5A, KIF5C, KLC1, L1CAM, LAPTM5, LASP1, LCP1, LDHB, LGALS1, LRP1, LRRC75A, LSS, MACROH2A1, MAGED1, MAP1B, MAP2, MAP4, MAP4K4, MAP6, MAP7D1, MAPRE2, MAPT, MARCKS, MARCKSL1, MATR3, MCL1, MGST1, MLLT11, MLLT3, MMP14, MMP9, MORF4L1, MRFAP1, MSMO1, MSN, MT2A, MTDH, MVD, MYH7B, MYL6, MYO5A, NACA, NAP1L1, NCAM1, NDFIP1, NDRG4, NEFL, NEFM, NES, NEUROG2, NGRN, NMNAT2, NNAT, NONO, NPM1, NR2F1, NR2F2, NREP, NRG4, NRXN2, NSG1, NSG2, NUCKS1, NUCLEOLIN, NUDT3, OAZ1, OGA, ONECUT3, OST4, PABPC1, PABPC4, PAFAH1B1, PBX1, PCSK1N, PDZD4, PEA15, PEBP1, PEG10, PFDN5, PFN2, PGM2L1, PGRMC1, PHLDA1, PIP4K2B, PJA2, PKIA, PKM, PLAUR, PLD3, PLIN2, PLPP2, PLPPR3, PLXNA1, PPIA, PPM1N, PPP1CB, PPP2R1A, PPT1, PRDX1, PRDX6, PRKAR1A, PRPF8, PRPH, PRRC2A, PSAP, PTMA, PTMS, PTN, PTPRS, PTPRZ1, QKI, RAB31, RAB3C, RAB6B, RACK1, RAD21, RAN, RBFOX2, RBMX, RGS16, RHOA, RIMS3, RPL10, RPL10A, RPL11, RPL12, RPL13, RPL13A, RPL14, RPL15, RPL17, RPL18, RPL18A, RPL19, RPL21, RPL22, RPL23, RPL23A, RPL24, RPL26, RPL27, RPL27A, RPL28, RPL29, RPL3, RPL30, RPL31, RPL32, RPL34, RPL35, RPL35A, RPL36, RPL36A, RPL37, RPL37A, RPL38, RPL39, RPL4, RPL41, RPL5, RPL6, RPL7, RPL7A, RPL8, RPL9, RPLP0, RPLP1, RPLP2, RPS10, RPS10-NUDT3, RPS11, RPS12, RPS13, RPS14, RPS15, RPS15A, RPS16, RPS17, RPS18, RPS19, RPS2, RPS20, RPS21, RPS23, RPS24, RPS25, RPS27, RPS27A, RPS28, RPS29, RPS3, RPS3A, RPS4X, RPS5, RPS6, RPS7, RPS8, RPS9, RPSA, RTN1, RTN3, RTN4, RUFY3, S100A4, S100A6, SARAF, SBK1, SCD, SCRN1, SDC2, SDC3, SEPTIN11, SEPTIN2, SEPTIN3, SERBP1, SERF2, SERINC1, SET, SEZ6L2, SFPQ, SH3BGRL3, SKP1, SLC25A6, SLC38A1, SMAP2, SMARCA4, SNCG, SNRNP200, SNRPN, SNX22, SOX11, SOX2, SOX4, SPARC, SPP1, SPTAN1, SPTBN1, SQLE, SQSTM1, SREBF2, SRRM2, STMN1, STMN2, STMN3, STXBP1, SV2A, SYP, SYT1, SYT11, SYT4, TAGLN2, TERF2IP, TIMP1, TLK1, TMA7, TMBIM6, TMEFF1, TMOD2, TMSB10, TMSB4X, TNFAIP2, TNRC18, TOP2A, TOP2B, TPI1, TPT1, TRIB2, TRIM2, TRIM28, TSC22D1, TTC3, TTR, TTYH1, TTYH3, TUBA1A, TUBA1B, TUBB, TUBB2A, TUBB2B, TUBB3, UBA1, UBA52, UBB, UBC, UCHL1, UQCRH, UQCRQ, USP11, USP22, VAMP2, VAT1, VAT1L, VGF, VIM, WDR82, WLS, XPR1, XRCC5, YBX1, YWHAB, YWHAE, YWHAG, YWHAQ, YWHAZ, ZBTB20, ZC3H8, ZMIZ1, ZMPSTE24

Column: 41598_2022_25524_MOESM2_ESM.xlsx-gene_symbol-To
Caption: their associated gene symbols were uploaded to Enrichr. We then observed various enrichments (Data **S2**)  Supplementary Information 2
Genes (481): ACLY, ACTB, ACTG1, ACTN4, ACTR2, ADD2, ADGRG1, AGRN, ALCAM, ALDOA, ANK2, ANKRD34A, ANXA5, AP2B1, AP2M1, APC2, APLP1, APLP2, APP, ARPC2, ATCAY, ATN1, ATP1A3, ATP2A2, ATP5F1A, ATP5F1B, ATP5F1E, ATP5MG, ATP9A, B2M, BAG6, BASP1, BTG1, BUB3, BUD23, C14orf132, CADM1, CADM3, CALM1, CALM2, CALM3, CALR, CANX, CAP1, CAPRIN1, CCL20, CCNI, CD24, CD63, CD81, CDH2, CDK5R1, CDKN1A, CELF3, CELSR2, CFL1, CHCHD2, CHD3, CHD4, CHI3L1, CIRBP, CKB, CLASP2, CLSTN1, CLTC, CNN3, CNOT7, COX6C, COXFA4, CPE, CRMP1, CSDE1, CTNNB1, CTSD, CXCL10, CXCL8, DBI, DBN1, DCAF7, DCTN1, DCX, DDX17, DHCR24, DNAJA1, DNER, DPYSL2, DPYSL3, DPYSL5, DUSP6, DYNC1H1, DYNLL2, EBF3, EEF1A1, EEF1A2, EEF1G, EEF2, EIF1, EIF4B, EIF4G2, ELAVL3, ELOB, ENC1, ENO1, ENO2, EVL, FABP5, FABP7, FADS2, FASN, FAU, FDFT1, FGFBP3, FLNA, FNBP1L, FSCN1, FTH1, FTL, FUS, FXYD6, GAP43, GAPDH, GDI1, GFAP, GNAS, GNB1, GNG2, GPALPP1, GPC2, GPM6A, GPM6B, GSTP1, H1-0, H1-10, H3-3A, HAS2, HDGF, HLA-B, HMGA1, HMGB1, HMGCR, HMGCS1, HMGN2, HNRNPA0, HNRNPA1, HNRNPA2B1, HNRNPC, HNRNPD, HNRNPDL, HNRNPH1, HNRNPK, HNRNPU, HNRNPUL1, HSP90AA1, HSP90AB1, HSPA5, HSPA8, HSPG2, ID4, IDS, IER3, IFI6, IFITM3, IGFBP2, IL1B, IL1RAPL1, IL1RN, ILF3, INA, ISLR2, ITGB2, JPT1, KHDRBS1, KIDINS220, KIF1A, KIF1B, KIF21B, KIF3C, KIF5A, KIF5C, KLC1, L1CAM, LAPTM5, LASP1, LCP1, LDHB, LGALS1, LRP1, LRRC75A, LSS, MAGED1, MAP1B, MAP2, MAP4, MAP6, MAP7D1, MAPRE2, MAPT, MARCKS, MARCKSL1, MATR3, MCL1, MGST1, MLLT11, MLLT3, MMP14, MMP9, MORF4L1, MRFAP1, MSMO1, MSN, MT-ATP6, MT-ATP8, MT-CO1, MT-CO2, MT-CO3, MT-CYB, MT-ND1, MT-ND2, MT-ND3, MT-ND4, MT-ND4L, MT-ND5, MT-ND6, MT2A, MTDH, MVD, MYH7B, MYL6, MYO5A, NACA, NAP1L1, NCAM1, NDFIP1, NDRG4, NEFL, NEFM, NES, NEUROG2, NGRN, NMNAT2, NNAT, NONO, NPM1, NR2F1, NREP, NRG4, NRXN2, NSG1, NSG2, NUCKS1, NUCLEOLIN, NUDT3, OAZ1, OGA, ONECUT3, OST4, PABPC4, PAFAH1B1, PBX1, PCSK1N, PDZD4, PEA15, PEBP1, PEG10, PFDN5, PFN2, PGM2L1, PGRMC1, PHLDA1, PIP4K2B, PJA2, PKIA, PKM, PLAUR, PLD3, PLIN2, PLPP2, PLPPR3, PPIA, PPM1N, PPP2R1A, PPT1, PRDX1, PRDX6, PRKAR1A, PRPF8, PRPH, PRRC2A, PRRC2B, PSAP, PTMS, PTN, PTPRS, PTPRZ1, QKI, RAB31, RAB3C, RAB6B, RACK1, RAN, RBFOX2, RBMX, RGS16, RHOA, RIMS3, RPL10, RPL10A, RPL11, RPL12, RPL13, RPL13A, RPL14, RPL15, RPL17, RPL18, RPL18A, RPL19, RPL21, RPL22, RPL23, RPL23A, RPL24, RPL26, RPL27, RPL27A, RPL29, RPL3, RPL30, RPL31, RPL32, RPL34, RPL35, RPL35A, RPL36, RPL36A, RPL37, RPL37A, RPL38, RPL39, RPL4, RPL41, RPL5, RPL6, RPL7, RPL7A, RPL9, RPLP0, RPLP1, RPLP2, RPS10, RPS10-NUDT3, RPS11, RPS12, RPS13, RPS14, RPS15, RPS16, RPS17, RPS18, RPS19, RPS2, RPS20, RPS21, RPS24, RPS25, RPS27, RPS27A, RPS28, RPS3, RPS3A, RPS4X, RPS5, RPS6, RPS7, RPS8, RPS9, RPSA, RTN1, RTN3, RTN4, RUFY3, S100A4, S100A6, SARAF, SBK1, SCD, SCRN1, SDC2, SDC3, SEPTIN11, SEPTIN3, SERBP1, SERF2, SERINC1, SET, SEZ6L2, SFPQ, SH3BGRL3, SKP1, SLC25A6, SLC38A1, SMAP2, SMARCA4, SNCG, SNRNP200, SNRPN, SNX22, SOX11, SOX2, SOX4, SPARC, SPP1, SPTAN1, SPTBN1, SQLE, SQSTM1, SREBF2, SRRM2, STMN2, STMN3, STXBP1, SV2A, SYP, SYT1, SYT11, SYT4, TAGLN2, TIMP1, TLK1, TMA7, TMBIM6, TMEFF1, TMOD2, TMSB10, TMSB4X, TNFAIP2, TNRC18, TOP2A, TPI1, TPT1, TPTEP2-CSNK1E, TRIB2, TRIM2, TRIM28, TSC22D1, TTC3, TTR, TTYH1, TTYH3, TUBA1A, TUBA1B, TUBB, TUBB2A, TUBB2B, TUBB3, UBA1, UBA52, UBB, UBC, UCHL1, USP11, USP22, VAMP2, VAT1, VAT1L, VGF, VIM, WDR82, WLS, XPR1, XRCC5, YBX1, YWHAB, YWHAE, YWHAG, YWHAQ, YWHAZ, ZBTB20, ZC3H8, ZMIZ1, ZMPSTE24
